Paper: PMC12568545
Source: Rummagene, which extracts columns of genes from supplementary tables. Genes are given as human symbols even where the study used another organism, and not in the table's order.

Column: Table1.docx-0-Supplementary_Table_S1_Primer_sequences_used_in_this_study
Genes (7): MCM4, G6PD, RECQL4, GAPDH, KIF20A, ADH1C, NDRG1
